Source: Rummagene, which extracts columns of genes from supplementary tables. Genes are given as human symbols even where the study used another organism, and not in the table's order.

Genes (7): KCNQ1, KCNJ2, SLC22A5, SCN5A, SLC4A3, SCN10A, KCNH2
Column: rstb.2022.0165.nxml-Table_1-gene

Paper: PMC10150212
